Paper: PMC12549628
Source: Rummagene, which extracts columns of genes from supplementary tables. Genes are given as human symbols even where the study used another organism, and not in the table's order.

Column: fnagi-17-1621153.nxml-TABLE_1-Gene
Genes (9): DMXL2, SORCS3, FUCA1, SERPINB6, ENTPD2, TMT1A, VASP, FIBP, TARBP1

Column: fnagi-17-1621153.nxml-TABLE_3-Gene
Genes (10): TARBP1, CXCL1, SORCS3, FIBP, FUCA1, ENTPD2, DMXL2, VASP, SERPINB6, TMT1A

Column: Table_1.docx-0-id
Genes (623): PLOD2, STAR, SOX9, TMEM169, MPV17, NRSN1, SLC35B1, PLCD1, SLC26A6, GLUL, UCHL3, TPD52L1, C1QTNF5, MRGPRF, NEU1, SENP8, PTRH2, PDYN, C21orf91, CDH12, CORO1A, CDC42EP4, TARBP1, APOO, PSMB7, PVALB, HDAC1, MAP2K1, GFAP, F3, PPP1R14C, NEK7, DDIT4, CA10, TGFBI, PPP1CA, ZNF217, NAV2, TOB1, FOXF1, NFIC, DDR1, RPS4Y1, PTPN3, KCNIP4, EFEMP2, EXOSC5, NOTCH2, ANKRD39, BDNF, ZCCHC12, MTX2, HACL1, MYBPC1, SCN3B, TMEM123, PSMD8, GABRA1, CHRM1, LAMB2, SYP, ST6GALNAC2, TAFA1, NDUFA7, SV2B, EEF1A2, CLIP3, NRXN3, GAD1, RAD51C, SALL3, ATP5F1C, EFNA1, ZFP36L2, SLC1A3, NUDT18, IRAG1, CLBA1, CARTPT, ZBBX, ITGB8, ELF1, KCNJ10, ELMO1, SRGN, GPI, H1-2, ITGA5, TNS1, COPS3, NAP1L2, COL27A1, MLLT11, FUCA1, CYBRD1, FGFR3, NELL2, SH2D2A, RBP4, AEBP1, MT1G, HAS1, NPTX2, ADAM33, PLA2G4A, TBC1D7, PRDX6, ATP1A1, GALNTL5, UBE2T, SNAP91, CASD1, NIT2, RAB3B, BAG3, TXNDC9, TRIP10, NEFL, CNR1, ESAM, POGLUT3, SGIP1, NCALD, KCTD4, AP3M2, FOXD1, CD163, PCYOX1L, HSPA2, SERPINF1, KCNJ16, MT1H, ATP11C, ANKRD36B, SEMA3F, FYCO1, GPAM, ANXA6, PLXNB1, IFITM3, EMX2, FIBP, LRRTM1, MSI2, RTN4IP1, TGFB1I1, NUDT2, PPM1J, AFF1, SYNPR, CREBBP, TBL1X, RPP40, YAP1, RIT2, P2RY14, MT1X, KCNE4, FAM107A, LETMD1, TNPO1, MRPS9, ATP6V1E1, TRAPPC1, PCSK1, ME3, SLC16A14, ZNF160, KIF5B, NRIP3, PRMT7, EFHD1, ID4, ABT1, QNG1, SUSD1, CXCL1, COG7, GLIS3, SASH1, TMEM200A, CDC37, PDLIM1, CDH18, EPS8, SPP1, HSPA1A, PSMC3, MKNK2, TMEM141, BBX, FCRLB, MAEL, NEUROD6, FHL2, CHCHD6, TUBA4A, DACH2, PSMG1, ST6GALNAC5, SLC35E1, TAGLN3, NRGN, ACOT7, TCAP, ACTL6B, TRIM47, SCN2B, GLRX, RAP1GDS1, NIF3L1, CRYM, PSD2, NECAB1, NVL, CFI, IRAK1, CALB1, HIPK2, UNG, CITED1, ATP8B1, ATP1A2, PECAM1, CAMK1G, NSUN6, GNG3, IL17RB, PALLD, BCL6, SF3B5, GAS2L1, CRH, WDR46, PON2, PBXIP1, NXPH1, ITGB5, GEM, PLD3, UCHL1, PSMB3, RASL12, DDIT4L, CARD6, DTX3L, CEBPB, VIM, ATRNL1, REEP1, MID1IP1, FSD1, PPM1E, ANP32B, TTLL1, LAMB1, ARPC1A, PRDM16, GJA1, NELL1, C1orf87, DNTTIP1, GPS1, SRRM2, OLFM3, RPA3, CCNA1, AHNAK, MECR, AQP4, CLDN15, MAP2K4, GRAMD2B, HVCN1, TMEM176A, PCP4, SORCS3, SLC25A4, CYP4X1, AP2M1, WDR70, ATP6V1H, SOSTDC1, STOM, KCNV1, SLC7A2, PTMA, TM7SF2, NUP42, CYC1, ZIC2, CACNG3, NUPR1, RAB31, PSAT1, EGR1, NFKBIA, SST, FCGRT, NECAP1, DNAJC1, ENO2, CHST6, SRGAP1, CD44, PDK4, MINDY1, HSP90AB1, SCN2A, GOT1, LIFR, KLF15, RASEF, OCIAD2, LRP10, GBP1, SELENOP, LFNG, NAP1L5, HIKESHI, MDH1, TRIM17, PRKAG1, MAP7D2, RAB11FIP3, SLC12A7, ERC2, PODXL2, NME1, TM2D2, BSCL2, TNFRSF1A, SLC14A1, PAK1, SNCB, GRAMD1C, ITPKB, FGR, SPR, RGS1, LATS2, CD200, ID3, TCF7L1, VASN, PSMC4, GLOD4, INHBB, RGS4, CLIC1, SLC27A4, IDH3G, HSPB3, CNOT10, PTTG1IP, EMP1, CXCR4, BMPR1B, SLCO4A1, RAB27B, GSN, ENC1, RGS7, SDHB, DUS4L, PTPRR, HIGD1B, CGREF1, GOT2, ATP5F1B, FGF13, MRPL37, PTPRT, WDR7, GLS, PLA1A, VSIG4, SYN2, TXNIP, ATP6AP1, SORBS1, FGF12, MXI1, TAC1, GABRG1, TSPAN7, ITGA6, JAZF1, PLCL2, SEMA5B, RRAGB, SERPINA3, ZFP36L1, DHPS, SPTBN2, BACE2, PMP2, COLEC12, LAMA5, RAB20, NSG2, PHYHD1, ZNF134, SDC4, TJP1, EXOSC9, KLF4, SERPINI1, TJP2, SYTL4, ZFP36, GOLT1A, QKI, DDX25, C1QTNF4, BFSP1, ZBTB20, LPAR4, PFKFB3, SMYD5, BCAR3, VSIR, PRR11, UBL7, VCAN, ZIC1, CAPNS1, HSPB2, GRIN1, TRIM56, RAB3C, GRTP1, SLC16A9, HEPH, ADCYAP1, DTNA, MSH2, INA, RFX4, DMAP1, KIFAP3, TYRP1, TCEAL7, RTN3, BGN, NPTXR, GPRC5B, PCDH8, TCIRG1, PLSCR4, SLC17A7, IFITM2, SLC1A6, VASP, RFWD3, TBC1D19, ZFPM2, IGFBP7, TSPO, SULT4A1, TFAP2C, CASP6, UBE2M, TMEM121B, SLC4A11, MEGF10, IRAG2, EPDR1, GNG2, ATOH7, SAMHD1, EMP3, MAL2, FOXC1, SLC9A6, SCG5, AQP11, TGFBR3, KANK1, SLC25A18, RHOBTB3, LY6E, ZNF222, ZNF423, GRIA1, MT1M, NDRG4, CCL2, CCKBR, PRMT6, PPIH, NFIA, TUBB, TUBA1B, GAD2, TNFRSF13C, MSX1, NEDD1, ABCA1, CCK, RNF175, CHGB, SLC39A12, FXYD7, GLS2, TUSC3, VSNL1, SLC7A14, CCDC9B, GPR22, RIN2, NLRC5, CDH13, GABRA4, PSMA5, CDK5, SMYD3, GABRD, OSMR, SNX31, ANLN, NRN1, GIMAP7, SHF, PGM2L1, GABRG2, SERPINB6, FAM89A, HPCA, TRIM8, LRRC4, MXRA8, STAT4, SEMA4C, RPH3A, ZNRD2, PGF, PFDN1, DHCR24, FAM107B, LARGE1, SYT1, STMN2, GPHN, SERPING1, LPP, GJA4, GDA, CRMP1, SAMD4A, AHCYL1, DMXL2, RUVBL1, PWWP3B, CTDSP1, UHRF1, OR2L13, RWDD2B, ACACB, SLC32A1, GPRASP1, FIG4, TNS3, TRHDE, MEF2C, MYO10, ATP6V1B2, RHPN2, TOB2, SLC38A2, PLK2, SNX10, ENTPD2, TUBB6, WWTR1, TMT1A, CSRP1, CHAF1B, XRCC2, CMBL, KIF1C, FBXW12, IRX3, LEAP2, CPNE6, SLC30A3, ANGPT1, PPEF1, SLITRK4, UQCRC1, HIF3A, CEBPD, SCRIB, CTDSP2, COL5A3, SYT13, MAFF, DYNC1I1, AMPH, GABRA5, ERBIN, KCNIP1, ZNF566, PRR3, NKX2-2, IMMT, AKR1C3, CASP7, ATP1A3, DHRS7B, TMEM35A, CRB2, PRC1, RARRES2, PAQR8, RNF25, ADD3, CDK7, PPP1R13L, HPRT1, ASNS, CAP2, TDRD10
